Paper: PMC9647103
Source: Rummagene, which extracts columns of genes from supplementary tables. Genes are given as human symbols even where the study used another organism, and not in the table's order.

Column: JCTH-11-045-s010.docx-0-Supplementary_Table_1_Primer_sequences_of_the_genes_included_in_real-time_quantitative_polymerase_chain_reaction_assays
Caption: provided by Tianyi Huiyuan Biotech Co. Ltd. (Beijing, China). The sequences are shown in **Supplementary Table 1**  Primer sequences of the genes included in real-time quantitative polymerase chain reaction assays  Click here for additional data file
Genes (7): LAMP1, USP10, ULK1, ACTB, ATG7, MAP1LC3B, ATG14
